Gene lists read by software from the paper's tables and supplementary files (Rummagene). Names were converted to human gene symbols, whatever the organism studied; row order is not kept.

Genes (83): ABRAXAS1 ACVR1B AKT1 APC AR ATM ATR AXIN2 BAP1 BARD1 BLM BMPR1A BRCA1 BRCA2 BRIP1 CASP8 CBFB CCND1 CDH1 CDK4 CDK6 CDKN2A CHEK2 CSMD1 CTNNB1 DIRAS3 EGFR EP300 ERBB2 ERBB3 ERCC4 EXOC2 EXT2 FANCC FBXO32 FGFR1 FGFR2 GATA3 GEN1 HERC1 HOXB13 IRAK4 ITCH KMT2C KRAS MAP2K4 MAP3K1 MDM2 MED12 MEN1 MLH1 MRE11 MSH6 MUTYH MYC NBN NCOR1 NEK2 PALB2 PBRM1 PCGF2 PIK3CA PIK3R1 PMS1 PMS2 PPM1L PTEN PTGFR RAD50 RAD51 RAD51C RAD51D RET SEPTIN9 SMAD4 SMARCA4 STK11 TGFB1 TP53 TRAF5 VHL WEE1 ZBED4
Column: 12885_2020_7432_MOESM4_ESM.xlsx-Sheet1-Unnamed_1
Caption: The results for CNV are shown in Table 2 and Supplementary Table **3**  Additional file 4: Supplementary Table 3. Copy number variations of primary breast tumor and recurrent/metastatic lesions

Genes (21): KRT1 KRT10 KRT14 KRT15 KRT16 KRT17 KRT18 KRT19 KRT20 KRT23 KRT24 KRT25 KRT26 KRT27 KRT3 KRT31 KRT32 KRT4 KRT5 KRT7 KRT9
Column: 12885_2020_7432_MOESM2_ESM.xlsx-Sheet1-Supplementary_Table_1_Clinicopathological_factors_of_the_breast_cancer_patients_with_recurrent_metastatic_lesions
Caption: For the **1**  Additional file 2: Supplementary Table 1. Clinicopathological factors of the breast cancer patients with recurrent/metastatic lesions

Paper: PMC7528467
